Paper: PMC11739652
Gene lists read by software from the paper's tables and supplementary files (Rummagene). Names were converted to human gene symbols, whatever the organism studied; row order is not kept.

Column: 41419_2024_7327_MOESM6_ESM.xlsx-Soraf_vs_Ctrl-Gene_name
Genes (1113): ARHGDIA, FGD6, TRMT10A, TCP1, PLEKHG3, MET, KIAA1671, CHD8, NAA10, MCM6, FERMT2, OSBPL11, IGF2BP1, BUB1B, HMGA1, SEPTIN8, TMEM87B, BPTF, MCM4, TLE3, ENAH, ARHGEF16, NUMA1, NOL8, MYO9B, PRKDC, SRC, RNF11, EIF3J, RSRC2, DOCK7, FOXJ3, ITSN1, ESF1, PLXNB2, RPLP0, FNIP1, KDM1A, TP53RK, DIS3, TSR3, RALGPS2, HOXA3, MATR3, CDYL, DDX46, RBM8A, GTPBP4, HOOK3, ZCCHC8, TCIRG1, ANKRD11, AHNAK, RANBP3, RANBP9, EIF3G, MICAL3, ACSF2, SF3B1, TAF3, PKP4, FARP1, UNC13D, CHCHD6, RNF213, IL1A, ATRX, FOXC2, KSR1, SRSF2, RAB14, RPLP2, ZNF462, SLC16A3, HSP90AA1, NKTR, LIMCH1, MAGED2, RNASEH1, AFAP1, XRCC1, LSM11, CHMP3, SLC7A6OS, KIAA0319L, JAG2, RABL6, FKBP15, EPHA2, CTNNBL1, MXRA7, BLOC1S3, PRPF40B, EIF3C, TCEAL4, UBE2O, PPA2, BCLAF1, FNBP1, KIAA1217, PITX1, STOM, NECTIN3, DKC1, HMGN1, NEDD4, MTMR4, SSB, RANBP2, ENO1, PDS5B, FKBP3, JAK1, CNOT12, PHF10, POLR1F, CREBBP, MYO18A, PRMT3, DYRK2, TCF3, CDK12, ARK2N, SAMD4B, SLC38A1, WASHC2C, JMJD1C, SON, PIP5K1A, TRERF1, KIDINS220, SCD, NCBP3, PPP1R21, CLK1, GTF2I, ZNHIT6, RAPGEF1, CLSPN, B4GALT1, L3MBTL3, RRP9, LY6K, PCM1, WDR4, DOCK9, STIM2, PLEKHA6, NAV3, C2CD3, ACTR8, FAM169A, CHIC2, GOLGA2, SEC31A, H3-3A, LMNB2, KIAA1143, HMGA2, HIVEP1, NAT10, UCK1, RALGAPB, PATJ, NUP107, FLNB, RAB11FIP5, DPF2, ANKRD50, CWC25, DDX21, BOD1L1, ATP1A1, REEP4, FOXM1, SIN3A, CFL1, ZC3HC1, MYBL1, PPFIBP1, PDPK1, HUWE1, ATN1, JUP, CDCP1, SAFB2, GINS2, NIPBL, SLC19A1, PARP1, XRCC5, SIPA1L1, TFE3, CUL4A, ZNF655, SEMA4B, OTUD5, ITPRID2, SNAPC4, U2SURP, VIRMA, IQCJ-SCHIP1, TOMM34, DEAF1, THAP3, PABPN1, GTF3C2, H1-10, RPL5, SAFB, WRAP53, RAD23A, TNFRSF10A, SCRIB, CORO2A, CHD1L, MIS18BP1, BCL9L, MKI67, PLEKHN1, STK35, SMARCA2, PAXBP1, CCDC82, PBK, HTATSF1, FAM234B, DNAJC1, MYO1E, FRMD3, ZCCHC17, JPT2, CUL4B, TLN1, LMNA, RNF113A, CLTC, KIF18B, WIZ, SLC35F2, CENPU, MRGBP, CTIF, UBE3A, SLC39A7, PALLD, PCNX3, NUP155, MARK2, RBM39, CHD2, KRT5, NGDN, SNRNP70, SLC4A7, MARS1, RTF1, CDK7, RPS10, EPS15, HLA-C, TJP1, RPS14, FTSJ3, BCL7B, SMARCA5, SAE1, DTL, PNISR, CEP170, LEMD3, LMNB1, NRDC, PHF8, SLTM, FLNA, BRD4, CDC123, IFITM3, PI4K2A, LYN, SMAD9, PTS, NRBP1, SMIM13, PHF20, THOC5, XRCC6, OARD1, PLCG1, NECTIN2, BCL7C, KRT6A, TNFAIP1, OXSR1, USP43, ADCY6, TAX1BP1, UBA2, CDK1, MAK16, C2CD5, BMAL1, PARG, RAF1, SLBP, SACS, RETREG3, ERI1, HSPA5, SLC30A1, CCNL2, SLAIN2, TOPBP1, UTP15, THOC1, RPL27, RAB1A, DLG5, YBX1, ATP5F1A, RBBP8, MCMBP, ATP2B1, ZFTA, ABCF1, VPS13C, THRAP3, FUS, TPR, MEAF6, GOLM1, RPRD2, RBM25, SYDE1, MAP3K1, CEP350, AZI2, EDC4, RCC1, KDM3B, SRSF7, NOPCHAP1, NUP210, TMEM131, KAT5, NOSIP, MRE11, ZNF106, HCFC1, SLC39A10, PML, CTPS1, SCAF1, OSBPL3, DCAF15, HDGFL2, MAP1B, PUM2, BAG3, RBM17, LRCH1, NUDT5, MTDH, TOM1, HPS5, MIER1, FAM174C, SORBS3, CLIP1, ANXA1, ZNF768, EHBP1L1, RFC1, ZBTB21, CAMKK2, SCML1, MINK1, TSFM, TNIP2, DDX41, LUC7L2, SACK1H, PRPF40A, CELSR1, FIP1L1, PSMC3, GEM, BLTP2, TMEM154, RNASEH2B, DDX18, RRBP1, HMGCS1, MPHOSPH6, ELOA, EME1, H2BC18, BRD8, ATG2B, RESF1, ZNF618, CENPT, TRA2B, PCDH9, BMS1, SMG8, CCAR1, TJP2, SEPTIN11, RFX7, CBY1, PRKRA, CDCA7L, CEP170B, MGA, ZBTB38, MEF2D, RPP30, DUT, UIMC1, CALD1, EIF5B, PHAX, EPS8, GOLIM4, MED14, UTP3, ZNF622, SRSF4, BCOR, SRSF9, BAG6, MPND, KNOP1, OBSCN, GTF2A1, PGM1, GNAS, SDE2, POLDIP3, RNF139, BRCA1, RANBP1, NOP2, GORASP1, FAM219A, EIF2S2, RAI1, TOX4, ACADVL, MAVS, TFPT, CAV2, RGPD5, MAP7D3, TPI1, RIF1, ADCY3, CHD4, FAM117B, NUDC, DSTN, FAM177A1, PRAG1, RPS6KC1, SET, RNASEH2C, GIGYF2, ALYREF, PAFAH1B2, PDLIM5, STAU1, YRDC, CPSF1, RAI14, ZNF511, RASAL2, MFAP1, MCM3, KRT8, KIF4A, LIG1, NSUN2, LPIN1, MORF4L2, SPEN, SRCAP, DYNC1H1, PPIG, NKD2, FOXK1, PPP1R12A, AGFG1, TAF1, NADK2, RIOK2, MICALL1, RBBP6, SEC62, RBMX, NIBAN1, AHCTF1, BAIAP2L1, CRYBG2, EDC3, ARFGEF2, SCAF11, E2F8, NUCLEOLIN, MYBBP1A, FBRS, STRN, NUP85, PPP1R7, UBA1, DCUN1D4, EHMT2, TMCC3, NUP88, NUP214, CANX, SMAD5, CENPC, PHLDB2, EPS15L1, TMEM238, CFL2, KLC1, AATF, GAK, INCENP, NUP133, CHAMP1, MON1A, DYNC1LI2, IFT54, PAXX, TOR1AIP1, GMIP, MACIR, MISP, ETV3, REXO1, ACTL6A, NUSAP1, LUZP1, SSH1, HECTD4, EIF3B, RPS6, SPPL2B, GPATCH8, BABAM1, ATP11C, LRP1, PABIR1, CCDC86, NIFK, DGCR8, HNRNPK, NUCKS1, AKAP12, COIL, PI4KA, TCEA1, GPALPP1, ARHGEF11, ELAC2, CPSF2, SEC63, RTN4, DCAF5, NFIC, SYNM, PODXL, PELP1, NUP153, SYNGR2, TMEM115, NCK1, RNF31, AKAP11, CDCA3, SNTB2, HNRNPH1, MAP2K4, GTF2IRD1, IRF2BPL, PLEKHH3, ZNF280C, ANKZF1, ZC3H14, PRPF38B, PRR11, VGLL4, GBF1, RRN3, PPP1R9B, ARHGEF10, SUGP2, ENTR1, CNOT2, KRT18, NHS, SREK1IP1, F11R, PBRM1, TMEM209, SNX29, ATXN2, ZFP36L2, KMT2C, SETD2, KAT7, BRIX1, XRCC4, TAOK1, ILF3, YTHDC1, HCAR3, PKN1, ZNF318, AKT1S1, NFIA, SPAG9, BAZ2A, PHRF1, ARHGAP21, NMT1, NDC1, PDCL, PPIL1, CWC15, SLC7A6, CD274, RPL17, TMEM51, CMTR1, STAMBP, PAK4, EIF2S1, EPB41L2, SMARCAD1, ZMYND8, NELFE, ANXA2, ZNF512B, IGF2R, SEPTIN9, NHERF2, EIF2B1, CREBZF, MARCKS, RRP8, ALKBH5, CWC22, ICE1, SKA3, FOXK2, PABIR2, C1orf52, CPNE3, GTF3C4, PLXNA4, PTPN12, NCAPH2, PTPN2, TANC2, CAVIN2, C9orf78, PLEKHA5, PRRC2B, KDM5A, TIAM1, PSIP1, KAT6A, CBARP, SIPA1L3, NCOR2, KMT2D, CTNNA1, MAP7, ZC3H13, DDX5, MAP3K2, ITPR3, SAMHD1, AIDA, RFX5, SLC38A2, C17orf75, EIF4B, MED1, CLASP2, MSH6, ARHGAP11A, PTGES3, DDX3X, CRYBG1, FAM91A1, MAP9, CXADR, NFIB, MAST4, CCAR2, EHMT1, UFD1, MAPK6, DPY19L1, RGPD1, LEMD2, JUND, TLN2, AFDN, C1orf35, ACTN1, NOP10, AMMECR1L, RPS6KA3, CEP72, SUN2, C11orf68, METTL22, YIPF2, CERT1, ARNT, UBE4B, SERINC1, CALU, EP400, NOP56, BCL2L13, NES, FGD4, KMT2A, SAP30, DSP, TBX3, DCTPP1, TMX1, PLEC, AKT3, RAD18, ZRANB2, SMC5, TBC1D10B, NASP, EWSR1, SYNE2, RALBP1, SLC12A7, NFXL1, CTNND1, G3BP1, DHX16, HAPSTR1, AFTPH, HMGN3, FLCN, PRKCD, CEP128, PNPO, NCOA3, TBC1D5, AHDC1, EEF1D, C12orf43, ZNF507, STRN4, RAB11FIP3, LRGUK, PAPOLA, AHNAK2, MTCL1, PIKFYVE, MRTO4, MAP4, SEC14L1, ANKHD1, WEE1, TEX2, SERBP1, AKAP17A, SMN1, USP42, HBS1L, RPS21, RACGAP1, RAD9A, JADE2, ACLY, LMO7, EIF2AK4, ZNF326, SMC1A, RPS3A, ANKLE2, KLC2, LEO1, TASOR2, SUDS3, FKBP5, MAFK, JUN, NOL6, GRAMD2B, NSD3, UBQLN1, TMPO, SUCLA2, ARID4B, PES1, WDCP, ELAVL1, CASP8AP2, SUPT6H, USP4, HNRNPU, MLF2, SUPT5H, PPARG, BRD7, HERC2, TBC1D4, HNRNPA3, NELFB, ZNF185, MYCBP2, ACIN1, PCDH7, FANCM, CALR, RRP1B, PRPF6, RBM12B, PHF2, GPS1, NOLC1, PRDM1, WASHC2A, NECTIN1, NF1, TRIP12, SYVN1, GOLGA4, EHBP1, PLCB3, SEC16A, ZMYM3, COL17A1, PBDC1, RSBN1, CLTA, VAMP4, TOP2A, CLK4, TAGLN2, EXOC4, ZC3HAV1, COLGALT1, SSRP1, ZDHHC5, PGM3, RPS8, BICD2, CDC42EP4, H1-4, BSDC1, CCDC9B, CHD7, SSR1, UTP11, ZNF264, LASP1, ZHX1, EEF2, RELT, USP36, EPB41, PDLIM1, SMARCC2, EMD, SMARCAL1, INF2, DHX37, NONO, PRRC2C, KAT6B, PSEN2, IGF2BP2, PCNP, CLPTM1L, LARP1, YY1, IL4R, PRP4K, TOP1, GTF2F1, HNRNPM, SYNPO, TIMELESS, TCOF1, PPFIA1, DNAJB6, TOP2B, SACK1B, HSPA1B, PAF1, SF3B2, PWWP2A, RNF167, AFF4, ITGB4, SART1, STX4, TNIK, ERBIN, FASN, RAB11FIP1, CRIM1, ZFC3H1, DEK, DBR1, YAP1, BACH1, DBN1, SRRT, SQSTM1, DIDO1, SPIRE2, APLP2, PPP1R13L, YWHAZ, CDK11A, CDC42EP1, CAV1, KDM2A, DDX20, NUP35, TDP1, RPS3, PKN2, PHF12, ATOSB, EVI2B, MDN1, SAP30BP, TVP23C-CDRT4, DPM1, PDS5A, CAMK2D, CTTN, NMD3, RBMX2, DIABLO, SRFBP1, UTP14A, NFRKB, OSBPL2, CCNL1, RAP1B, SRRM1, PPAN-P2RY11, BMPR2, ZC3H4, DOT1L, PKMYT1, NUP205, FCHO2, USP28, BIRC6, BCL9, ARL6IP6, AMOTL1, MARVELD2, EMSY, EIF4G3, TCEAL1, FAM171A2, PITPNM2, WDR44, ING4, ETV6, PPHLN1, POLR1A, LAS1L, SLC12A2, RSL1D1, NTHL1, BUB1, SLX4, ENTREP3, CDK11B, NEO1, LCOR, KIF14, PHACTR4, UBR5, PSMA2, UBR2, IRF2BP1, EPN1, ARHGEF7, SLCO4A1, YBX3, LRIG1, RBM15, NUP98, RRP15, ZFP30, MAPT, ATXN2L, PGRMC2, NCAPH, UNK, THOC2, NEMF, HNRNPC, STK26, REPS1, HEXIM2, ARHGAP12, OSBP, WDR3, SMARCC1, C5, PROSER2, NPAT, PXN, MAP7D1, MIA2, ESYT2, SURF2, WWOX, SP100, NBN, RPS5, REST, MAPK1, GTF2F2, LSR, CHTF18, HNRNPR, ATG9A, MPRIP, PHF14, ENSA, APIP, BRWD1, RSF1, ZNF609, RTCB, KDM1B, NUP54, CDK13, BEND3, LARP4B, KRI1, ADNP, NUFIP1, PCIF1, EIF4ENIF1, UPP1, CAVIN1, ACTN4, BIVM-ERCC5, EEF1B2, TRMT2A, GAPVD1, HEBP2, BTBD10, MACF1, UPF1, PDZD8, C1orf116, RAB3GAP1, TMEM94, MCM3AP, TAF15, AGPS, FAM133B, BUD13, SACK1D, MAX, DAG1, ZBTB7B, ARHGAP32, SENP3, RPP38, NOL4L, CETN2, NHSL3, CAPN3, TKT, WBP1L, VIM, ZC3H3, PEAK1, ZHX3, IFITM2, CDC42BPA, WNK1, ZNF592, ELFN2, MORC2, GLYR1, SHB, WDR20, TALDO1, SPTBN1, YTHDF2, IWS1
